Paper: PMC7585206
Source: Rummagene, which extracts columns of genes from supplementary tables. Genes are given as human symbols even where the study used another organism, and not in the table's order.

Column: 12859_2020_3818_MOESM2_ESM.xlsx-human-Supplementary_Table_6_Intron_splicing_orders_for_humans
Caption: The full result of the most likely order can be checked in Additional file **2**  Additional file 2: Supplementary tables: S1 Intron splicing orders for S. cerevisiae, S2 Intron splicing orders for S. pombe, S3 Intron splicing orders for Aspergillus nidulans, S4 Intron splicing orders for fruit fly, S5 Intron splicing orders for Arabidopsis thaliana, S6 Intron splicing orders for humans, S7 The algorithm used to detect intron splicing order pairs, S8 The datasets used here
Genes (837): PRP4K PRPSAP2 URB2 SUPT5H PPIA ARL6IP6 LY6G5B KLC1 CALM3 YPEL5 THAP3 MAT2A MRPL40 UBN1 FBXO9 MTF2 CKLF-CMTM1 ESPL1 IK CDC73 POLR1B EGLN2 LEPROT TMEM62 OGT ENTPD7 ERP29 KPNB1 EXOSC8 PSMD2 SORD SF3B2 RMND5B RPP21 SDCBP ACP1 CAMTA1 MOSMO UROD GPX4 SRSF5 HMGCR TIMM17A PLEKHG2 NOSTRIN HERPUD1 SLC3A2 CPNE7 AKR1A1 TMEM177 C6orf136 ALG1 RRAGB HAGHL PCM1 RPL13A TRAF4 STRIP1 GOLGA4 COQ9 PNKD GMPR NUDT1 PSMD11 TTC14 E2F4 ARL6IP4 COG1 ZNF146 SSB ANXA1 ZBED11 ADAMTSL4 TBC1D23 ATP6V0A1 SEC24C FBH1 RPS27 TRMU TOMM6 CIRBP PHAX SCYL1 PNPLA2 CDK10 RPL13 ABCC10 SH2B1 CHRNA5 MAML1 PSMC6 LMNA NUP58 KLC2 HSPA4 OXSM TMUB2 MSANTD3 CDT1 GOLT1B UBE2A MACF1 RPL18A ATP6V0B HBA1 COQ6 VEGFA C6orf163 PRELID1 NME4 DNAJA1 TGIF2 BUD31 DEF8 IFRD1 NUP93 ATXN2L KNTC1 USP47 SLC39A7 MAGIX ACADVL OXSR1 APEX1 TMBIM6 CDC14A TRPV2 PLCG1 MAP1LC3B CALM1 UBAP2L ZC3H18 SIPA1L1 WAC COX20 UTP4 MTRR HSPA4L NMT1 RRM2 ARIH2 PRRC2A TMEM222 SSR4 NKTR MLLT10 ATG101 EIF1B NARF DMTF1 TMEM214 NUSAP1 ANTKMT GPS1 SMARCA4 USP3 RPL23A MAGEA6 SOD1 ATP5PB VAPA DYRK1A LRRC14 TAX1BP1 DBF4 FXYD5 CEBPZOS VILL YTHDC2 SMARCD1 ASPSCR1 PIGG EXO1 SNRPF MOV10 UBE2B CBX3 MRPS22 IPO5 DEF6 TMPO HNRNPA1 INTS10 HSP90B1 MUS81 EXOC3L4 D2HGDH SON BIVM HSPA14 CASP7 DHX9 SELENOW CHD3 STUB1 ORC6 GSTM4 ARPC1B RPP30 SRP9 NUP205 CTDSPL RPS9 AP5M1 DUT MAPK8 TTC19 LTBP4 RIOK3 RBM4 TICRR RNASEK RBFA RNF32 LUC7L3 APLP2 PKIB INTS6L RNF34 RPS8 UBA52 SETMAR MINPP1 PLCXD1 EPB41 PTS EIF1 HADH EPC2 TMEM106C COX4I1 PFKP RAB4A BIRC2 TAF15 MTRFR CLTC LYPLA2 THUMPD3 BUD23 IKZF1 B2M NGDN RANBP1 IDH3A LGALS8 MRPL34 ZNF326 ZNF410 DPH2 GSTK1 MRPL32 NFYC XRCC5 HNRNPH3 UBE4B ANKRD13D MAGED2 RIOK1 RPSA USP15 ACVR1B RPL14 EIF4G1 L3MBTL1 COQ10A CFLAR SLC9D1 HSPE1 RBM14 DDA1 MAZ RPL37A GTPBP3 GRPEL2 ATF4 EIF2A PARP2 IMP4 RNF207 GET3 MARK3 RBBP4 DDX55 ADSS1 PDLIM4 CEP95 PPWD1 DAZAP2 APOBEC3G POLR2H DUS4L RPL5 SZRD1 COMMD4 NELFCD FBXO25 ABCA7 NPIPB5 SLC25A37 SAFB MGRN1 TMSB4X ATP6V0A2 SET SND1 UCK2 ERGIC3 PRR13 RPL28 ANLN PFDN6 ATP5MC1 FCGR2A DYNLL1 EPCAM UBA5 DNAJC24 ARPC5L VMP1 FANCI PNP NFATC3 MACIR BMI1 MYG1 NLK MORF4L1 WEE1 MFF ZNF174 MTHFD2L GAPDH RBM17 NDUFS3 VPS8 CAPRIN1 PSMA4 MBNL1 UBB KGD4 NDUFB2 GOSR1 AP5Z1 OAF SYAP1 HSP90AB1 PDCD6IP NAT10 UPF1 NCKAP1L SPATA33 PLK4 CCDC106 SNX17 SLC25A3 ZNF181 RCE1 HMGXB3 PTP4A3 DLD CALR SPCS1 ZNF408 PTTG1 CCDC66 HM13 ERLIN2 ZNF595 AGK MPZL1 RPL41 SLC50A1 GPBP1 NOL11 TMEM138 NTPCR SMAD3 STXBP2 SYCP2L RIC8A NDUFB9 CDK1 ITPA TMEM91 TMCO6 RPS18 NPM1 RPS24 PHF14 FLNB TUBA1C PNRC2 TASOR2 LONP2 ZFYVE19 VPS26A EIF5 SAPCD1 SRSF3 RAN PLP2 RAB5A SKIC2 PSMD13 ZNG1F RPL31 NUP85 SLC25A5 ZNF276 RPLP2 CNOT2 MRPS12 UBE2V2 RNF2 KPNA2 RAP2A SIRAL2 RPL27 TCF25 YJU2B HGH1 STT3A S100PBP RALGAPB DOCK8 USO1 TCF19 PCBP2 CENPP UBE3C GUK1 HEXB CCNYL1 ARID4A RPS11 MRTO4 PRPF39 CLK3 SEC61A1 SCLY RNF10 SMAD5 ACADM DGKZ RBM3 SLC4A2 POLR3E HTRA2 RAB18 NDUFA13 USB1 RASSF7 ACO2 RPS27A UPF3A SIN3B NANS HMBS CKS1B ATP5IF1 NAPG STIP1 CSTF1 RO60 TFDP1 KCNK1 MAU2 SF3A2 LMNB1 PIAS4 TRAPPC2L EMC4 GYG1 CCAR1 RBM8A RBM33 ARIH1 MDH1 MAN2A2 SAP18 PTOV1 CREB1 UHRF2 AGRN RFXANK GNAS QTRT2 BABAM1 RNF213 ANKRD49 CISD2 CTH SREK1 PPIG NUBP1 SNRPE C11orf58 ACTN4 CDC45 EHMT1 NUP42 PRDX6 ATP5F1D RPS26 ARF5 EEF1B2 CISD1 RBBP8 SQSTM1 NOMO1 NOP58 METAP2 RPL36 HMG20B CCT2 SNAPC2 IQGAP1 SNRNP25 OXA1L ARRDC2 HSBP1 TVP23B SERPINH1 RNF7 PCF11 RPS12 SELENOH GNL3 KDM3A NHERF1 CNOT10 BANP WBP1 EIF3M SETD6 TNPO1 PTCD3 CEP57 SAT1 PRR5 ACSL3 EIF3K NDUFA9 PROSER3 RPS28 FAM149B1 GEN1 CTR9 KTN1 COA6 DGLUCY RAB8A FGF2 FAR1 TRNT1 POR TIMM50 OGFOD2 PIM1 ALDOA MED21 TUBB6 RPL10A USP39 THEM6 DECR2 RPL10 PIGB UTP15 OGFOD1 EIF2B2 SRRM1 ATP6V1C1 HBA2 PIN1 RMC1 RBM20 ARF1 EHBP1L1 GSTT1 KLHDC2 CCS PNMT ATMIN EIF4B CNTRL GORAB ZNF440 MSTO1 CCT5 NET1 RPL21 EPHX2 MDK ZDHHC17 RIMKLB TRIB2 VAPB NUBP2 MYC THAP6 SPCS3 NSD1 EIF4A1 CMC1 TXNDC17 OCIAD1 HDAC6 TXNIP RPL19 METTL9 HBP1 RPS21 ZNG1B UFC1 FYRD1 POLR1H ZNF638 EED IL18BP CENATAC ENO2 SETD5 SLC2A4RG MRPS6 PA2G4 AMOTL1 TBCD NDUFA3 SIVA1 SLC39A9 CPT2 MAD2L1BP AMH POLR2A NASP IFITM1 PLK1 HDAC1 DHRS7B ZSCAN9 NUDT22 EDRF1 RXYLT1 SEC14L1 HHEX DAAM1 NCAPG SPN UBFD1 DHX35 SRRT PDCD2L CBFB IRAG2 EGFL8 REX1BD RAB5IF MRFAP1 SNX2 CNOT11 SMG1 PRMT3 TPI1 PRCC ARMC6 METTL17 RAD23A TERF1 GSKIP PGGHG DDX20 FBXL8 RCOR3 SHKBP1 MPDU1 CHCHD7 MRPL58 METAP1 SRP19 ZNF655 ZNF444 SAMD4A AFDN MATR3 C1orf122 MORC3 CPED1 CTSA PDSS1 ZNF844 RHOT2 DNAJB4 ZC3H15 PTPN12 TMEM165 USF2 CCDC28B CDC20 MRPL49 SNAP23 IL40 PSMA3 SPG7 DCAF10 MTX1 RBM14-RBM4 NME1-NME2 RPS6KB2 RBM5 RBX1 LTBR EIF3B TACC1 NDUFB3 FERMT3 METTL2B NDUFB10 EMP3 PMPCA RAC3 ZSWIM8 SPR TTC3 CCDC9 MAN1B1 PFDN5 CENPW UNG NISCH PPP1R11 NAA38 RPL15 ARFGAP1 NUP188 ANKZF1 ATP1A1 ROMO1 CMTM1 TBP RTF2 KLHL36 RPS15 POLD1 FXR1 SPRTN MARVELD1 RPL38 CDC34 ANKRD12 YTHDF3 SPAG6 RBBP6 EIF4H NAB2 BFAR BRD2 COX7C FURIN MAP7D1 MTA1 SRSF11 DAP3 SLC30A5 ATIC ADIPOR2 DGCR8 RPL11 UBL5 NRF1 MKRN3 CCAR2 PPP2R2A PHPT1 ATP5MG STAT5A RNF111 ENY2 GPATCH11 MMP17 CXXC5 RPS19 TRAPPC13 PACS1 ISCU TSEN2 QTRT1 TNFRSF1B DNAJB6 OAZ1 COMMD3-BMI1 RPS3 PRDX4 PIK3CD ENTPD6 ATF7IP2 HNRNPAB RPS3A HTATIP2 RNF181 CCT6A RCL1 KIFC1 TANK PTPMT1 ZNF619 PRPF38A DIPK1B UBE2E3 TGIF1 DDX47 TTC17 SAP30BP MYL6 COPZ1 LIG3 TMEM94 DYRK4 PSMF1 UMPS SRP54 GTF2H3 ZC3H14 RPL34 TUBB4B MAP1S KSR1 COMMD3 POLR2C PPME1 SLC12A2 AFG2B ADRM1 TRIP6 ZMYM2 KIF4A
